Paper: PMC10515862
Source: Rummagene, which extracts columns of genes from supplementary tables. Genes are given as human symbols even where the study used another organism, and not in the table's order.

Column: media-2.xlsx-Table_1_training-Narrow
Caption: we obtained 10 transcription factor ChIP-seq datasets and 9 histone ChIP-seq datasets from ENCODE (**Supplemental Table 1**)
Genes (11): TBX3, ZZZ3, PAX8, FOXA1, ZBTB40, STAT6, ZNF24, ELF4, NCOA1, H2AZ1, SOX6

Column: media-2.xlsx-Table_3_testing_peak_counts-Sample
Caption: we obtained 10 transcription factor ChIP-seq datasets and 9 histone ChIP-seq datasets from ENCODE (**Supplemental Table 1**)
Genes (5): ZNF248, ZNF223, CTCF, XCL1, ZNF425

Column: media-2.xlsx-Table_4_K562_large_scale-Target
Caption: we obtained 10 transcription factor ChIP-seq datasets and 9 histone ChIP-seq datasets from ENCODE (**Supplemental Table 1**)
Genes (188): NRF1, ZNF253, CSDE1, ZNF696, KLF1, CBFB, HDAC3, NCOA4, ZBTB12, HCFC1, SMC3, RCOR1, ZC3H4, NR1H2, GATAD2A, RBM22, RLF, ZNF224, THAP12, SMARCA5, XRCC4, TFDP1, TBP, NFE2L1, RBBP5, KAT2B, ERF, JUN, ZFP30, AGO1, SMARCE1, POLR2A, ZFX, SRSF9, SLC30A9, ZNF561, MLLT1, KDM4B, HIVEP1, HMGN3, ZNF518B, REST, SMARCA4, ZNF41, COPS2, HMG20A, HDAC6, SP1, AFF1, PKNOX1, NFE2, MNT, SOX6, ZNF239, TCFL5, ZNF146, EGR1, CHD4, HDAC2, KAT8, ZBTB33, TRIM28, BDP1, NR3C1, NFYA, KHSRP, USF1, ZNF282, ZNF143, CREB3L1, ZNF699, PML, XRCC3, ZNF695, IKZF1, SAP30, CCNT2, HSF4, MTF1, FOXK2, ZNF592, GTF2F1, MIER1, ELK3, STAT5A, SUZ12, TCF7L2, ZNF668, MTA1, YY1, SMAD2, ZBTB1, NFIC, E2F5, U2AF1, STAT6, TAF7, ASH1L, JUND, NBN, ZNF175, RBM25, HES1, CUX1, ZNF655, BRF1, THAP1, RAD21, GTF2E2, HMBOX1, HOXB6, MITF, BCOR, SREBF1, FOXA1, SETDB1, TSC22D4, ZNF232, ZKSCAN3, ZNF398, ZMIZ1, EWSR1, ZNF507, CBX3, TBPL1, EP400, DMTF1, RBPJ, TRIM25, SIX5, NCOA6, DACH1, PCBP2, CEBPB, RB1, ELF4, HMGXB4, ZNF408, ZNF165, CREM, ZFP36, MXI1, FOS, TAF9B, ZNF124, NFIX, MYNN, SIN3A, ZNF431, ZNF609, PRDM10, NR4A1, ETV1, SRSF3, FOXO4, SRF, BRD4, CEBPZ, EMSY, ZNF12, E2F7, RREB1, FOXP4, PHF20, SIN3B, ZNF280B, MBD1, KLF16, ZNF740, TCF3, SAFB2, RFX1, FOXJ2, DEAF1, ILK, NR2F2, BRCA1, ATF1, NSD2, NCOA1, IRF9, FOXK1, PBX2, CBFA2T3, YBX3, MBD2, RHOXF2B, SRSF1
